Paper: PMC11910216
Gene lists read by software from the paper's tables and supplementary files (Rummagene). Names were converted to human gene symbols, whatever the organism studied; row order is not kept.

Column: jci-135-185278-s152.xlsx-Supplemental_Table_2-Unnamed_1
Genes (434): ABHD10, AK2, AK4, ALB, ALYREF, ANK2, ANP32A, ANP32B, APOA1, APOOL, ARG1, ARHGAP10, ARRB2, ATF7IP2, ATP1B3, ATP5F1C, ATP5PO, ATPAF2, BAG2, BAZ1B, BCAP31, BCAS2, BNIP1, C1QBP, C1orf122, C1orf35, C8orf33, CACYBP, CALML5, CAMTA2, CAND1, CANX, CAPNS1, CAPZB, CASP14, CCDC137, CCT7, CD151, CDK2, CDK4, CDK5, CDV3, CHCHD3, CHCHD6, CHMP2B, CHTOP, CLEC2B, CLGN, CLIC1, CLIC4, CLPP, CLTB, CNOT9, COL1A1, COL1A2, COMT, COMTD1, COPS7B, CS, CSTA, CYB5R3, CYC1, DAG1, DARS1, DCD, DCXR, DENR, DERL1, DHRS7B, DHX15, DNAJB11, DNAJB6, DPM1, DRAP1, DRC2, DSC1, DSG1, DTD1, DTYMK, DUSP3, E4F1, ECHDC1, ECHS1, EEF1B2, EEF1G, EEF2, EFHD2, EIF2B1, EIF3G, EIF3K, EIF4A1, EIF4E, EIF6, ELMOD2, EMC10, EMC3, ENO1, ETFA, ETFB, EWSR1, EXOSC4, EXOSC5, FABP5, FADD, FAHD1, FAM168A, FAM184A, FAM3C, FARS2, FBL, FHL1, FKBP3, FLG, FLG2, FLYWCH2, GABRE, GAR1, GART, GATD3, GCLM, GINS4, GOSR1, GOT2, GPI, GRB2, GSTM3, GSTP1, GSTZ1, GTF2F2, H1-0, H1-10, H1-2, H3C1, H3C15, HDDC2, HEBP2, HEXB, HGSNAT, HIC2, HMGB2, HMOX1, HNRNPA0, HNRNPAB, HNRNPL, HNRNPM, HPRT1, HRNR, HSD17B10, HSD17B11, HSD17B12, HSP90AB1, HSPA1L, HSPD1, IBA57, IDI1, ILF2, ILF3, IMPA1, IMPDH2, IRAK1, JPT1, JUP, KPLCE, KPNA2, KPRP, KRT1, KRT10, KRT14, KRT16, KRT17, KRT2, KRT5, KRT6C, KRT78, KRT9, LBR, LCN1, LDHB, LRRC59, LYPLAL1, LYZ, MAD2L1, MAGT1, MAZ, MCCC2, MDH2, MLEC, MRGBP, MRPL10, MRPL16, MRPL19, MRPL2, MRPL24, MRPL46, MRPL9, MRPS18B, MRPS2, MRPS34, MRPS7, MS4A10, MSL3, MT-ATP6, MTAP, MTCH2, MTHFD1, MTHFD2, MTX2, MTX3, MYH15, NAA10, NAXE, NDUFAF3, NDUFS8, NDUFV2, NIPSNAP1, NIPSNAP2, NIPSNAP3A, NME1, NPEPPS, NPM1, NSUN2, NUCLEOLIN, NUDT16L1, OAT, PA2G4, PABPN1, PAFAH1B3, PAICS, PAQR4, PARP1, PATJ, PC, PCCB, PCGF1, PCLAF, PCMT1, PDAP1, PDCD10, PEF1, PEX11B, PGAM2, PGLS, PGRMC1, PGRMC2, PHB2, PIP, PITPNB, PKP1, PNO1, POLR2E, PPP1CC, PPP6C, PRCP, PRDX1, PRDX3, PRKAG2, PRKDC, PRSS1, PRTFDC1, PRXL2A, PSAT1, PSMA2, PSMA3, PSMA4, PSMA5, PSMA6, PSMB1, PSMB2, PSMB3, PSMB4, PSMB7, PSMD10, PSMD14, PSMD9, PSMF1, PSMG2, PSPH, PTBP1, PUDP, PYCR3, QDPR, RAB14, RAB21, RAB27A, RAB4A, RAB5B, RABL3, RACK1, RAI14, RALA, RAN, RANBP1, RARS1, RCOR1, RDH11, RHOT2, RNH1, RPIA, RPL10, RPL10A, RPL13, RPL14, RPL15, RPL18, RPL18A, RPL19, RPL21, RPL28, RPL29, RPL32, RPL34, RPL37, RPL4, RPL6, RPL7A, RPL7L1, RPL8, RPN2, RPP30, RPS13, RPS3, RPS3A, RPS4X, RPS5, RPS6, RPS8, RPS9, RSU1, RTN1, RTN3, RTRAF, S100A8, S100A9, SAMD3, SAMD4A, SBDS, SCAMP2, SCAMP3, SCO1, SCO2, SCPEP1, SDHA, SDHB, SDR39U1, SERPINB12, SERPINB3, SESN2, SFN, SFXN1, SHROOM3, SIRT4, SLC25A1, SLC25A10, SLC25A11, SLC25A14, SLC25A20, SLC25A21, SLC25A3, SLC25A4, SLC25A5, SLC25A6, SLX9, SNAP23, SNF8, SNRPA1, SNRPB2, SNTG2, SOD2, SPR, SPTBN1, SRPRB, SRSF1, SRSF7, SRSF9, SSU72, STARD3NL, STEEP1, STOM, SUGT1, SYCP1, SYNGR2, SYT7, TACO1, TATDN3, TECR, TGM3, THUMPD3, TIGAR, TIMM29, TIMM50, TIMMDC1, TK1, TLN1, TMA16, TMED1, TMED5, TMED9, TMEM38B, TMEM41B, TMT1A, TOGARAM2, TOMM40, TOP1MT, TP53I3, TPD52, TPD52L2, TRIM55, TSN, TSPAN6, TUFM, TXN, UBE2K, UBE2S, UCHL3, UQCRC2, VAPA, VAPB, VBP1, VDAC1, VDAC2, VDAC3, VPS26C, VPS28, VTI1B, WDFY1, YIF1B, YRDC, YWHAG, YWHAH, YWHAQ, YWHAZ, ZBTB11, ZNF507, ZNF880

Column: jci-135-185278-s152.xlsx-Supplemental_Table_3-Unnamed_3
Genes (2173): AACS, AAGAB, AARS1, AASDHPPT, AATF, ABAT, ABCA13, ABCB1, ABCC1, ABCD3, ABCE1, ABCF1, ABCF2, ABHD10, ABHD14B, ABR, ABRACL, ACAA1, ACAA2, ACACA, ACAD9, ACADM, ACADS, ACADVL, ACAT1, ACAT2, ACBD3, ACBD5, ACIN1, ACLY, ACO1, ACO2, ACOT7, ACOT9, ACP1, ACSL3, ACSL4, ACSL5, ACTB, ACTBL2, ACTG1, ACTL6A, ACTN1, ACTN4, ACTR1A, ACTR1B, ACTR2, ACTR3, ACY1, ADAM10, ADAR, ADD1, ADH5, ADI1, ADIRF, ADISSP, ADK, ADPGK, ADPRS, ADRM1, ADSL, ADSS2, AFDN, AGK, AGPS, AGR2, AGTRAP, AHCY, AHNAK, AHSA1, AIFM1, AIMP1, AIMP2, AIP, AK1, AK2, AK3, AK4, AKAP1, AKR1A1, AKR1C3, AKR7A2, ALDH18A1, ALDH1B1, ALDH2, ALDH3A1, ALDH3A2, ALDH4A1, ALDH5A1, ALDH7A1, ALDH9A1, ALDOA, ALDOC, ALYREF, ANLN, ANP32A, ANP32B, ANP32E, ANXA1, ANXA11, ANXA3, ANXA4, ANXA5, ANXA6, ANXA7, AP1B1, AP1G1, AP1S1, AP2A1, AP2A2, AP2B1, AP2M1, AP3B1, AP3M1, AP3S1, APEH, APEX1, API5, APMAP, APOBEC3B, APOBEC3C, APOL2, APRT, AQR, ARAP1, ARCN1, ARF1, ARF3, ARF4, ARF5, ARF6, ARFGAP1, ARFGEF2, ARFIP1, ARFIP2, ARG2, ARHGAP1, ARHGDIA, ARHGEF1, ARHGEF16, ARIH1, ARL1, ARL3, ARL6IP5, ARMC10, ARPC1B, ARPC2, ARPC3, ARPC4, ARPC5, ARPC5L, ASF1A, ASF1B, ASMTL, ASNS, ASPH, ASS1, ATAD3A, ATG3, ATG4B, ATIC, ATL2, ATL3, ATP12A, ATP1B1, ATP1B3, ATP2A2, ATP5F1A, ATP5F1B, ATP5F1C, ATP5F1D, ATP5ME, ATP5MF, ATP5MG, ATP5MK, ATP5PB, ATP5PD, ATP5PF, ATP5PO, ATP6V1A, ATP6V1B2, ATP6V1C1, ATP6V1E1, ATP6V1G1, ATP6V1H, ATXN10, ATXN2, ATXN2L, B3GAT3, BAG2, BAG3, BAG6, BAIAP2, BAIAP2L1, BANF1, BAX, BCAP31, BCAR1, BCAS2, BCAT2, BCCIP, BCL2L13, BCLAF1, BID, BIN1, BKGD, BLMH, BLVRA, BLVRB, BMS1, BOLA2, BOP1, BPNT1, BPNT2, BRAT1, BRI3BP, BRIX1, BSG, BTF3, BUB3, BZW1, BZW2, C11orf98, C12orf57, C16orf96, C1QBP, CAB39, CACYBP, CAD, CALML3, CALR, CALU, CAND1, CANX, CAP1, CAPG, CAPN1, CAPN2, CAPNS1, CAPRIN1, CAPZA1, CAPZA2, CAPZB, CARHSP1, CARM1, CARS1, CAST, CAT, CBFB, CBR1, CBX1, CBX3, CBX5, CCAR1, CCAR2, CCDC124, CCDC47, CCDC6, CCT2, CCT3, CCT4, CCT5, CCT6A, CCT7, CCT8, CD2AP, CD2BP2, CD44, CD59, CD81, CD9, CDA, CDC20, CDC37, CDC40, CDC42, CDC42SE2, CDC5L, CDH1, CDK1, CDK5RAP3, CDK6, CDS2, CDV3, CEBPZ, CELF1, CENPV, CERS2, CES4A, CFAP298, CFL1, CFL2, CHCHD3, CHD4, CHERP, CHLSN, CHMP4A, CHMP4B, CHMP5, CHMP6, CHORDC1, CHP1, CHTOP, CIAO1, CIAPIN1, CIRBP, CISD2, CKAP2, CKAP4, CKAP5, CKB, CKS1B, CKS2, CLDN7, CLIC1, CLIC4, CLINT1, CLIP1, CLNS1A, CLPP, CLPTM1, CLTA, CLTC, CLTCL1, CLUH, CMBL, CMPK1, CNBP, CNDP2, CNN2, CNN3, CNOT1, CNOT12, CNOT9, CNP, CNPY2, CNTNAP1, COA6, COASY, COL6A1, COLGALT1, COMMD9, COMT, COPA, COPB1, COPB2, COPE, COPG1, COPG2, COPS3, COPS4, COPS7B, COPS8, COPZ1, CORO1B, CORO1C, COTL1, COX17, COX20, COX4I1, COX5A, COX5B, COX6B1, COX7A2, COXFA4, CPNE3, CPOX, CPPED1, CPSF1, CPSF2, CPSF6, CPSF7, CPT1A, CRABP2, CRK, CRKL, CRNKL1, CRTAP, CRYZ, CS, CSDE1, CSE1L, CSNK2A2, CSNK2B, CSRP1, CSTB, CSTF1, CSTF3, CTBP2, CTNNB1, CTNND1, CTPS1, CTSA, CTSB, CTSD, CTSL, CTTN, CUL1, CUL3, CUL4A, CUL4B, CUTA, CUTC, CXCL5, CYB5B, CYB5R3, CYC1, CYCS, CYFIP1, CYP51A1, CYRIB, DAD1, DAP3, DARS1, DARS2, DAZAP1, DBI, DBN1, DBNL, DCAF7, DCK, DCPH1, DCPS, DCTN1, DCTN2, DCTN4, DCTPP1, DCUN1D1, DCUN1D5, DCXR, DDAH1, DDAH2, DDB1, DDOST, DDRGK1, DDX1, DDX17, DDX18, DDX21, DDX23, DDX27, DDX39A, DDX39B, DDX3X, DDX3Y, DDX42, DDX46, DDX47, DDX5, DDX55, DDX6, DECR1, DEK, DFFA, DHCR24, DHCR7, DHFR, DHPS, DHRS1, DHX15, DHX30, DHX9, DIABLO, DIAPH1, DIS3, DKC1, DLAT, DLD, DLG1, DLST, DNAAF5, DNAJA1, DNAJA2, DNAJA3, DNAJB1, DNAJB11, DNAJB4, DNAJC10, DNAJC11, DNAJC17, DNAJC2, DNAJC3, DNAJC7, DNAJC9, DNM1L, DNM2, DNMT1, DNPEP, DNTTIP2, DPM1, DPM3, DPP3, DPP7, DPY30, DPYSL2, DR1, DRG1, DSG2, DSP, DSTN, DUSP12, DUSP3, DUT, DYNC1H1, DYNC1I2, DYNC1LI1, DYNC1LI2, DYNLL1, DYNLL2, DYNLT1, EBNA1BP2, EBP, ECH1, ECHDC1, ECHS1, ECI1, ECPAS, EDC4, EDF1, EEA1, EEF1A2, EEF1B2, EEF1D, EEF1E1, EEF1G, EEF2, EFHD1, EFHD2, EFTUD2, EGFR, EHD1, EHD4, EIF1, EIF2A, EIF2AK2, EIF2B3, EIF2B4, EIF2D, EIF2S1, EIF2S2, EIF3A, EIF3B, EIF3D, EIF3E, EIF3F, EIF3G, EIF3H, EIF3I, EIF3J, EIF3K, EIF3L, EIF3M, EIF4A1, EIF4A2, EIF4A3, EIF4B, EIF4E, EIF4EBP1, EIF4G1, EIF4G2, EIF4H, EIF5, EIF5B, EIF6, ELAC2, ELAVL1, ELOB, ELOC, ELOF1, ELP1, EMC1, EMC10, EMC2, EMC3, EMD, EMG1, EMILIN1, EML2, EML4, ENDOG, ENO1, ENO2, ENOPH1, EPB41L2, EPCAM, EPDR1, EPHA2, EPHX1, EPPK1, EPRS1, EPS15L1, EPS8, EPS8L2, EPS8L3, ERAP1, ERG28, ERH, ERI1, ERI3, ERLIN1, ERLIN2, ERO1A, ERP29, ERP44, ESD, ESYT1, ETF1, ETFA, ETFB, ETHE1, EWSR1, EXOSC1, EXOSC10, EXOSC2, EXOSC3, EXOSC4, EXOSC5, EXOSC6, EXOSC7, EXOSC9, EZR, FABP3, FABP5, FAF2, FAHD1, FAM114A1, FAM120A, FAM162A, FAM3C, FAM91A1, FAR1, FARP1, FARSA, FARSB, FASN, FASTKD4, FAT1, FAU, FBL, FBXO2, FDFT1, FDPS, FECH, FEN1, FH, FHL2, FIP1L1, FIS1, FKBP1A, FKBP2, FKBP3, FKBP4, FKBP8, FLII, FLNA, FLNB, FLNC, FNTA, FSCN1, FTSJ1, FTSJ3, FUBP1, FUBP3, FUS, FXR1, FXR2, FYCO1, G3BP1, G3BP2, G6PD, GAA, GALE, GALNT2, GALNTL5, GAMT, GANAB, GAPDH, GART, GATAD2A, GBF1, GCHFR, GCLC, GCLM, GCN1, GCSH, GDA, GDI1, GDI2, GEMIN5, GET3, GFM1, GFPT1, GFUS, GGCT, GGH, GIGYF2, GIPC1, GIT2, GLB1, GLG1, GLO1, GLOD4, GLRX, GLRX3, GLRX5, GLS, GLUD1, GLUL, GMDS, GMFB, GMPPB, GMPS, GNA13, GNAI2, GNAI3, GNAQ, GNAS, GNB1, GNB2, GNG10, GNG12, GNL1, GNL3, GNPDA1, GNPNAT1, GNS, GOLGA2, GOLIM4, GOLPH3, GOLPH3L, GORASP2, GOSR1, GOT1, GOT2, GPATCH4, GPD2, GPI, GPKOW, GPR180, GPX1, GPX4, GRB2, GRHPR, GRN, GRPEL1, GRSF1, GRWD1, GSK3B, GSPT1, GSR, GSS, GSTK1, GSTM3, GSTM4, GSTO1, GSTP1, GTF2F1, GTF2F2, GTF2I, GTF3C4, GTPBP1, GTPBP4, GUK1, GYG1, GYS1, H1-5, H3-3A, H3C15, H4C1, HACD3, HACL2, HADH, HADHA, HADHB, HARS1, HAT1, HBS1L, HCCS, HCFC1, HDAC1, HDAC2, HDGF, HDGFL2, HDHD5, HDLBP, HEATR1, HEBP1, HEBP2, HECTD1, HEXA, HEXB, HEXIM1, HIBADH, HIC2, HIGD1A, HINT1, HINT2, HK1, HK2, HLA-B, HLA-C, HM13, HMBS, HMGA1, HMGB1, HMGB2, HMGB3, HMGCL, HMGCS1, HMGN1, HMGN2, HMOX1, HMOX2, HNRNPA0, HNRNPA2B1, HNRNPA3, HNRNPAB, HNRNPC, HNRNPD, HNRNPDL, HNRNPF, HNRNPH1, HNRNPH2, HNRNPH3, HNRNPK, HNRNPL, HNRNPLL, HNRNPM, HNRNPR, HNRNPU, HNRNPUL1, HNRNPUL2, HOOK1, HPRT1, HSBP1, HSD17B10, HSD17B11, HSD17B12, HSD17B4, HSDL2, HSP90AA1, HSP90AB1, HSP90B1, HSPA14, HSPA1L, HSPA2, HSPA4, HSPA4L, HSPA5, HSPA8, HSPA9, HSPB1, HSPBP1, HSPD1, HSPE1, HSPH1, HUWE1, HYOU1, HYPK, IARS1, IARS2, ICAM1, IDE, IDH1, IDH2, IDH3A, IDH3B, IDH3G, IDI1, IER3IP1, IFIT1, IFIT2, IFIT3, IFT25, IFT27, IGF2BP2, IGF2BP3, IGF2R, IK, ILF2, ILF3, IMMT, IMPA1, IMPDH2, INF2, IPO4, IPO5, IPO7, IPO9, IQGAP1, IRF3, ISG15, ISOC1, ISOC2, ITGA5, ITGA6, ITGB1, ITGB4, ITPA, JPT1, JUP, KARS1, KATNAL2, KDM1A, KGD4, KHDRBS1, KHSRP, KIF11, KIF2A, KIF4A, KIF5B, KIFBP, KIFC1, KLC1, KPNA2, KPNA3, KPNA4, KPNB1, KRT18, KTN1, KYAT3, L2HGDH, LAD1, LAMP1, LAMTOR1, LANCL2, LAP3, LARP1, LARP4B, LARS1, LAS1L, LASP1, LBR, LCN2, LDHA, LDHB, LETM1, LGALS1, LGALS3, LGALS3BP, LGALS8, LGMN, LIMA1, LIMS1, LLGL2, LMAN1, LMAN2, LMF2, LMNA, LMNB1, LMNB2, LMO7, LONP1, LPP, LRBA, LRPAP1, LRPPRC, LRRC40, LRRC47, LRRC59, LRRFIP1, LRTM3, LSM1, LSM12, LSM2, LSM3, LSM5, LSM8, LSR, LSS, LTA4H, LUC7L, LUC7L2, LUC7L3, LYAR, LYPLA1, LYPLA2, M6PR, MACROH2A1, MAK16, MANF, MAOB, MAP1S, MAP2K1, MAP2K2, MAP4, MAP7, MAPK1, MAPK1IP1L, MAPRE1, MARCKS, MARCKSL1, MAT2A, MAT2B, MATR3, MBOAT7, MCCC2, MCM2, MCM3, MCM4, MCM5, MCM6, MCM7, MCTS1, MDH1, MDH2, ME1, ME2, MEMO1, MESD, METAP1, METAP2, MGME1, MGST1, MGST2, MGST3, MIA3, MIEN1, MIF, MISP, MIX23, MKI67, MLEC, MLF2, MMGT1, MOGS, MOV10, MPDU1, MPHOSPH10, MPI, MPST, MPZL2, MRPL11, MRPL12, MRPL37, MRPL4, MRPL46, MRPL48, MRPL49, MRPL50, MRPS14, MRPS18B, MRPS21, MRPS22, MRPS27, MRPS9, MRTO4, MSI2, MSMO1, MT-ATP6, MT-CO2, MT-ND3, MTA2, MTAP, MTCH2, MTDH, MTHFD1, MTHFD1L, MTHFD2, MTPN, MTREX, MTX2, MUC13, MVP, MYADM, MYBBP1A, MYCBP, MYDGF, MYG1, MYH10, MYH11, MYH14, MYH9, MYL6, MYO18A, MYO1B, MYO1C, MYO6, MYOF, NAA10, NAA15, NAA50, NACA, NAE1, NAMPT, NANS, NAP1L1, NAP1L4, NAPA, NAPG, NAPRT, NARS1, NASP, NAT10, NAXE, NCAPD2, NCAPG, NCAPH, NCBP1, NCBP3, NCEH1, NCKAP1, NCLN, NDRG1, NDUFA10, NDUFA12, NDUFA2, NDUFA5, NDUFA8, NDUFA9, NDUFAF2, NDUFB10, NDUFB4, NDUFB8, NDUFB9, NDUFS1, NDUFS2, NDUFS3, NDUFS5, NDUFS8, NDUFV1, NDUFV2, NECAP2, NEDD8, NELFA, NENF, NFKB2, NFS1, NFXL1, NGDN, NHERF1, NHLRC2, NHP2, NIBAN2, NIF3L1, NIFK, NIP7, NIPSNAP1, NIT1, NIT2, NLE1, NLRP2, NMD3, NME1, NMT1, NNT, NOC2L, NOC3L, NOL11, NOL3, NOL7, NOLC1, NONO, NOP16, NOP2, NOP56, NOP58, NPC2, NPEPPS, NPLOC4, NPM1, NPM3, NQO1, NQO2, NRAS, NSDHL, NSF, NSFL1C, NSUN2, NT5C3A, NT5DC1, NTMT1, NTPCR, NUBP2, NUCB2, NUCKS1, NUCLEOLIN, NUDC, NUDCD1, NUDCD2, NUDCD3, NUDT1, NUDT2, NUDT21, NUDT4, NUDT5, NUDT9, NUFIP2, NUMA1, NUP107, NUP133, NUP153, NUP155, NUP160, NUP205, NUP210, NUP35, NUP37, NUP43, NUP50, NUP54, NUP58, NUP62, NUP88, NUP93, NUP98, NUTF2, NXF1, OAS3, OASL, OAT, OCIAD1, OCIAD2, OGA, OGDH, OGFOD1, OGFR, OGT, OLA1, OSBP, OSBPL8, OSTC, OSTF1, OTUB1, OXCT1, OXSM, OXSR1, P4HA1, P4HB, PA2G4, PABPC4, PABPN1, PACSIN2, PAF1, PAFAH1B1, PAFAH1B2, PAFAH1B3, PAICS, PAIP1, PALM, PANK4, PAPSS1, PARK7, PARN, PARP1, PARVA, PAWR, PBDC1, PBK, PC, PCBP1, PCBP2, PCBP3, PCCB, PCDHB8, PCK2, PCMT1, PCNA, PCNP, PCYOX1, PCYT2, PDAP1, PDCD10, PDCD11, PDCD5, PDCD6, PDCD6IP, PDE12, PDHA1, PDHB, PDIA3, PDIA4, PDIA6, PDLIM1, PDLIM5, PDLIM7, PDP1, PDS5A, PDXK, PEA15, PEBP1, PELO, PELP1, PEPD, PES1, PFAS, PFDN1, PFDN2, PFDN4, PFDN5, PFDN6, PFKL, PFKM, PFKP, PFN1, PFN2, PGAM1, PGAM5, PGD, PGK1, PGLS, PGM1, PGM2, PGM3, PGP, PGRMC1, PGRMC2, PHB1, PHB2, PHC2, PHF5A, PHGDH, PHPT1, PICALM, PIH1D1, PIK3C2A, PIK3CG, PIN1, PIP4K2A, PITPNB, PKM, PKP2, PKP3, PLAA, PLEC, PLIN3, PLOD1, PLOD3, PLPBP, PLRG1, PLS1, PLS3, PMM2, PMPCA, PMPCB, PMVK, PNKP, PNN, PNO1, PNP, PNPO, PODXL, POLD2, POLDIP2, POLDIP3, POLR1C, POLR1G, POLR2A, POLR2B, POLR2C, POLR2E, POLR2H, POLR2I, POMP, PON2, POR, PPA1, PPA2, PPARGC1A, PPAT, PPFIBP1, PPIA, PPIB, PPID, PPIF, PPIG, PPIH, PPIL1, PPIL4, PPIP5K2, PPL, PPM1D, PPM1G, PPME1, PPP1CA, PPP1CB, PPP1CC, PPP1R12A, PPP1R14B, PPP1R7, PPP2CA, PPP2CB, PPP2R1A, PPP2R1B, PPP2R2A, PPP4C, PPP4R3A, PPP5C, PPP6C, PPP6R3, PPT1, PRDX1, PRDX2, PRDX3, PRDX4, PRDX5, PRDX6, PREB, PREP, PRKAG1, PRKAR1A, PRKAR2A, PRKCSH, PRKDC, PRMT1, PRMT5, PRNP, PRP4K, PRPF19, PRPF31, PRPF4, PRPF40A, PRPF6, PRPF8, PRPS1, PRPS2, PRPSAP1, PRPSAP2, PRRC1, PRSS38, PRTFDC1, PSAP, PSAT1, PSMA1, PSMA2, PSMA3, PSMA4, PSMA5, PSMA6, PSMA7, PSMB1, PSMB10, PSMB2, PSMB3, PSMB4, PSMB5, PSMB6, PSMB7, PSMB8, PSMC1, PSMC2, PSMC3, PSMC4, PSMC5, PSMC6, PSMD1, PSMD10, PSMD11, PSMD12, PSMD13, PSMD14, PSMD2, PSMD3, PSMD4, PSMD5, PSMD6, PSMD7, PSMD8, PSMD9, PSME1, PSME2, PSME3, PSME3IP1, PSMF1, PSMG2, PSMG3, PSPC1, PSPH, PTBP1, PTBP3, PTGES3, PTGR1, PTK7, PTMA, PTMS, PTPA, PTPN1, PTPN11, PTRH2, PUF60, PURA, PUS7, PWP2, PXN, PYCARD, PYCR1, PYGB, PYGL, PYM1, QDPR, QNG1, QRICH1, QTRT1, QTRT2, RAB10, RAB11A, RAB11B, RAB14, RAB18, RAB1A, RAB21, RAB35, RAB3A, RAB3B, RAB3GAP2, RAB5A, RAB5B, RAB5C, RAB6A, RAB7A, RAB8A, RABL6, RAC2, RACK1, RAD21, RAD23B, RAD50, RAE1, RALA, RALY, RAN, RANBP1, RANBP2, RANBP3, RANGAP1, RAP1A, RAP1B, RAPH1, RARS1, RAVER1, RB1, RBBP4, RBBP7, RBM10, RBM12, RBM12B, RBM14, RBM22, RBM25, RBM26, RBM28, RBM3, RBM39, RBM4, RBM42, RBM47, RBM8A, RBX1, RCC1, RCC2, RCN1, RCN2, RCOR1, RDH11, RECQL, RELA, REXO2, RFC1, RFC2, RFC3, RFC4, RFC5, RFX5, RHOA, RHOC, RHOG, RIPK1, RMDN1, RNF213, RNH1, RNMT, RNPEP, RNPS1, RO60, ROCK2, ROMO1, RPA1, RPA2, RPA3, RPAP3, RPL10, RPL10A, RPL11, RPL12, RPL13, RPL14, RPL15, RPL17, RPL18, RPL18A, RPL19, RPL21, RPL22, RPL22L1, RPL23, RPL23A, RPL24, RPL27, RPL27A, RPL28, RPL29, RPL3, RPL30, RPL31, RPL32, RPL34, RPL35, RPL35A, RPL36, RPL37A, RPL38, RPL4, RPL5, RPL6, RPL7, RPL7A, RPL7L1, RPL8, RPL9, RPLP1, RPLP2, RPN1, RPN2, RPRD1B, RPS10, RPS11, RPS12, RPS13, RPS14, RPS15, RPS15A, RPS16, RPS17, RPS18, RPS19, RPS2, RPS20, RPS21, RPS23, RPS24, RPS25, RPS27, RPS27L, RPS28, RPS3, RPS3A, RPS4X, RPS5, RPS6, RPS6KA1, RPS7, RPS8, RPS9, RPSA, RRAS, RRAS2, RRBP1, RRM1, RRM2, RRP1, RRP12, RRP9, RRS1, RSL1D1, RSRC2, RSU1, RTCB, RTKN, RTN3, RTN4, RTRAF, RUFY1, RUSC1, RUVBL1, RUVBL2, S100A10, S100A11, S100A13, S100A14, S100A16, S100A4, S100A6, S100P, SAA1, SACM1L, SAE1, SAFB, SAFB2, SAMM50, SAP18, SAP30BP, SAR1A, SARNP, SART1, SART3, SATB2, SBDS, SCAMP2, SCAMP3, SCARB2, SCFD1, SCP2, SCRN1, SDCBP, SDCCAG8, SDF2L1, SDF4, SDHA, SDHB, SDSL, SEC13, SEC16A, SEC22B, SEC23A, SEC23B, SEC23IP, SEC24A, SEC24C, SEC24D, SEC61A1, SEC61B, SELENBP1, SEPHS1, SEPTIN10, SEPTIN11, SEPTIN7, SEPTIN9, SERBP1, SERPINB1, SERPINB5, SERPINB6, SERPINB8, SERPINB9, SERPINH1, SET, SF1, SF3A1, SF3A2, SF3A3, SF3B1, SF3B2, SF3B3, SF3B4, SF3B6, SFN, SFPQ, SFXN1, SFXN3, SGPL1, SGTA, SH3BGRL3, SH3GL1, SHC1, SHMT1, SHMT2, SHTN1, SKIC8, SKP1, SLC16A1, SLC1A5, SLC25A1, SLC25A10, SLC25A11, SLC25A12, SLC25A13, SLC25A22, SLC25A24, SLC25A3, SLC25A4, SLC25A5, SLC25A6, SLC2A1, SLC30A7, SLC35B2, SLC38A2, SLC39A14, SLC39A7, SLC3A2, SLC7A1, SLC7A5, SLIRP, SLTM, SMARCA5, SMARCC1, SMARCC2, SMARCE1, SMC1A, SMC2, SMC3, SMC4, SMIM20, SMNDC1, SMS, SMU1, SNAP23, SNAP29, SNCG, SND1, SNF8, SNRNP200, SNRNP40, SNRNP70, SNRPA, SNRPA1, SNRPB2, SNRPC, SNRPD1, SNRPD2, SNRPD3, SNRPE, SNRPF, SNU13, SNW1, SNX1, SNX2, SNX5, SNX6, SNX9, SOD1, SOD2, SON, SORD, SP100, SPAG7, SPAG9, SPATS2L, SPCS2, SPCS3, SPINT1, SPOUT1, SPR, SPTAN1, SPTBN1, SPTLC1, SQOR, SQSTM1, SRA1, SREK1, SRI, SRM, SRP14, SRP19, SRP54, SRP68, SRP72, SRP9, SRPK1, SRPRA, SRPRB, SRRM1, SRRM2, SRRT, SRSF1, SRSF11, SRSF2, SRSF3, SRSF5, SRSF6, SRSF7, SRSF8, SRSF9, SRXN1, SSB, SSBP1, SSR1, SSR2, SSR3, SSR4, SSRP1, SSU72, STAM, STAT3, STAU1, STING1, STIP1, STK24, STK26, STMN1, STMN2, STOML2, STRAP, STT3A, STT3B, STX12, STX16, STX7, STXBP2, SUB1, SUCLA2, SUCLG1, SUGT1, SUMF2, SUN1, SUPT16H, SUPT5H, SUPT6H, SUPV3L1, SURF4, SYAP1, SYNCRIP, SYNE1, SYNJ2BP, TACC3, TAF15, TAGLN, TAGLN2, TALDO1, TAP1, TAPBP, TARDBP, TARS1, TAX1BP3, TBC1D15, TBC1D4, TBCA, TBCB, TBCE, TBL1XR1, TBL3, TCEA1, TCERG1, TCOF1, TCP1, TECR, TES, TEX10, TEX14, TF, TFCP2, TFG, TFRC, TGM2, THOC5, THOP1, THRAP3, THUMPD1, TIA1, TIAL1, TIGAR, TIMCC, TIMM13, TIMM44, TIMM50, TIPRL, TJP1, TJP2, TK1, TKT, TLN1, TLR5, TM9SF2, TM9SF3, TM9SF4, TMA16, TMED10, TMED2, TMED4, TMED7, TMED9, TMEM109, TMEM205, TMEM214, TMOD3, TMPO, TMSB10, TMSB4X, TMX1, TNPO1, TNPO3, TNS3, TNS4, TOMM22, TOMM34, TOMM40, TOMM70, TONSL, TOP1, TOP2A, TOR1AIP1, TOR1AIP2, TPD52, TPD52L2, TPI1, TPM1, TPM3, TPM4, TPP1, TPP2, TPR, TPT1, TRA2A, TRA2B, TRANK1, TRAP1, TRIM25, TRIM28, TRIM33, TRIP10, TRIP13, TRMT10C, TRMT112, TSFM, TSLIG3A, TSLIG3B, TSN, TSNAX, TSPAN8, TSPO, TSR1, TST, TTC1, TTC9C, TTLL12, TTN, TUBA1B, TUBA1C, TUBA4A, TUBAL3, TUBB, TUBB2A, TUBB2B, TUBB3, TUBB4A, TUBB4B, TUBB6, TUBB8, TUFM, TWF1, TWF2, TXLNA, TXN, TXN2, TXNDC12, TXNDC17, TXNDC5, TXNL1, TXNRD1, TYMS, U2AF2, U2SURP, UAP1, UBA1, UBA2, UBA5, UBA6, UBAP2, UBAP2L, UBE2C, UBE2E1, UBE2I, UBE2K, UBE2L3, UBE2M, UBE2N, UBE2O, UBE2R2, UBE2S, UBE2T, UBE2V1, UBE2V2, UBE2Z, UBE3A, UBQLN1, UBR4, UBTF, UBXN1, UBXN4, UBXN7, UCHL3, UCHL5, UCK2, UFC1, UFD1, UFM1, UGDH, UGGT1, UGP2, UHRF1, UMPS, UNC45A, UPF1, UQCR10, UQCRB, UQCRC1, UQCRC2, UQCRFS1, UQCRQ, URM1, UROD, USO1, USP10, USP14, USP39, USP47, USP5, USP7, USP9X, UTP15, UTP18, UTP4, UTS2, VAPA, VAPB, VARS1, VASP, VAT1, VBP1, VCL, VCP, VDAC1, VDAC2, VDAC3, VIL1, VKORC1, VPS26A, VPS28, VPS29, VPS35, VPS4B, VRK1, VTA1, VWA8, WAPL, WARS1, WBP4, WDHD1, WDR1, WDR12, WDR18, WDR43, WDR5, WDR6, WDR75, WDR77, WTAP, XAB2, XPNPEP1, XPO1, XPO4, XPO5, XPO6, XPO7, XPOT, XRCC5, XRCC6, XRN2, YAP1, YARS1, YBX1, YBX3, YKT6, YME1L1, YTHDF1, YTHDF2, YTHDF3, YWHAB, YWHAE, YWHAG, YWHAH, YWHAQ, YWHAZ, ZC3H14, ZC3H15, ZC3H18, ZC3HAV1, ZFR, ZMPSTE24, ZNF185, ZNF207, ZNF326, ZNRD2, ZPR1, ZYX
